Paper: PMC7576158
Source: Rummagene, which extracts columns of genes from supplementary tables. Genes are given as human symbols even where the study used another organism, and not in the table's order.

Column: 41598_2020_75030_MOESM2_ESM.xlsx-Table_1-Supplementary_Table_1
Caption: more consensus phosphorylation motifs of AMPK-P (for details see the Supplementary Information, Supplementary Table **S1**)  Supplementary Table 1
Genes (45): MAP1LC3A, ATG16L1, SQSTM1, MAP1LC3C, NLRP3, DISC1, PTPA, NIPSNAP2, FEZ1, TRIM25, OGT, TRIM16, PDK1, MUL1, GABARAPL2, NEDD4L, PRKAB1, CBLB, C9orf72, NEDD4, GABARAPL1, TBC1D5, NRBF2, MAP1LC3B, BECN1, OCLN, FLCN, ATG4B, WASHC3, CDC37, ATG13, AMBRA1, E2F4, SESN2, TRIM21, IRGM, G3BP1, TBC1D14, ATG101, SDCBP, GABARAP, RALB, TRAF6, PPP1CA, ATG5
